Gene lists read by software from the paper's tables and supplementary files (Rummagene). Names were converted to human gene symbols, whatever the organism studied; row order is not kept.

Genes (12): MED19 MED23 MED28 MED12 MED29 MED17 MED1 MED25 MED13L CDK19 MED15 CDK8
Column: v1.xml-TABLE_1-MediatorSubunit

Paper: PMC4100472
